Paper: PMC8883386
Source: Rummagene, which extracts columns of genes from supplementary tables. Genes are given as human symbols even where the study used another organism, and not in the table's order.

Column: sj-xlsx-6-ccx-10.1177_10732748221081360.xlsx-Panel_1-Non-fusion_mutation
Caption: sj-xlsx-6-ccx-10.1177_10732748221081360 – Supplemental Material for EGFR-Mutated Non-small-cell Lung Cancer with Intracranial Progressions and Stable Extracranial Diseases Benefit from Osimertinib Regardless of T790 M Mutational Status  Click here for additional data file
Genes (30): ABL1, ATF1, BAP1, BTK, CDK4, CTNNB1, DDR1, EGFR, EMSY, ETV6, FBXW7, FLI1, GAB2, HDAC1, IDH1, KDR, MAML2, MLH3, MYD88, NCOA4, NRAS, PARP1, PIK3CB, PTCH1, RAC1, SF3B1, SPOP, TAF15, TSC2, U2AF1

Column: sj-xlsx-6-ccx-10.1177_10732748221081360.xlsx-Panel_1-Unnamed_1
Genes (26): ACVRL1, ATM, BCL2, CBL, CDK6, DDR2, EML4, EWSR1, FCGR2A, FLT1, GATA3, HDAC2, IDH2, KIAA1549, MAP2K1, MPL, NDRG1, NTRK3, PARP2, PIK3R1, PTEN, RAF1, SLC34A2, SRC, TCF3, VEGFA

Column: sj-xlsx-6-ccx-10.1177_10732748221081360.xlsx-Panel_1-Unnamed_2
Genes (26): AKT1, ATP11B, BCL2L1, CBR3, CDKN2A, DNMT3A, EPHA2, EZH2, FCGR2B, FLT3, GNA11, HDAC3, IGF1R, KIF5B, MAPK1, MS4A1, NF1, NUTM1, PAX5, PLAG1, PTPN11, SLC45A3, STAT3, TERT, TNFSF11, VHL

Column: sj-xlsx-6-ccx-10.1177_10732748221081360.xlsx-Panel_1-Unnamed_3
Genes (22): AKT2, ATR, BCR, CCDC6, CDKN2B, EPHA3, FCGR3A, FLT4, GNAQ, HDAC4, IL6, KIT, MAX, MSH2, NF2, PAX8, PMS1, RB1, SMAD2, STK11, TET2, WT1

Column: sj-xlsx-6-ccx-10.1177_10732748221081360.xlsx-Panel_1-Unnamed_4
Genes (21): AKT3, AURKA, BIRC2, CCND1, CHEK2, ERBB2, FGD4, FOXL2, GNAS, HDAC6, IRS2, KRAS, MCL1, MSH3, PBX1, POU5F1, RET, SMAD4, SUZ12, TFE3, XPO1

Column: sj-xlsx-6-ccx-10.1177_10732748221081360.xlsx-Panel_1-Unnamed_5
Genes (17): ALK, BIRC3, CCND2, CREB1, ERBB3, FGFR1, FUS, HDAC8, JAK1, MDM2, MSH6, NOTCH1, PPARG, RHEB, SMARCA4, TMPRSS2, ZNF217

Column: sj-xlsx-6-ccx-10.1177_10732748221081360.xlsx-Panel_1-Unnamed_6
Genes (16): APC, BRAF, CCNE1, CRTC1, ERBB4, FGFR2, HGF, JAK2, MDM4, MTOR, NOTCH2, PDGFRA, PPP2R1A, RHOA, SMARCB1, TP53

Column: sj-xlsx-6-ccx-10.1177_10732748221081360.xlsx-Panel_1-Unnamed_7
Genes (16): AR, BRCA1, CD44, CSF1R, ERG, FGFR3, HNF1A, JAK3, MED12, MYB, NOTCH3, PDGFRB, PRCC, RICTOR, SMO, TPM3

Column: sj-xlsx-6-ccx-10.1177_10732748221081360.xlsx-Panel_1-Unnamed_8
Genes (16): ARAF, BRCA2, CD274, CD74, CSNK2A1, ESR1, FGFR4, HRAS, JAZF1, MET, MYC, NOTCH4, PRKAA1, ROS1, SND1, TRIM33

Column: sj-xlsx-6-ccx-10.1177_10732748221081360.xlsx-Panel_1-Unnamed_9
Genes (14): ASPSCR1, BRD4, CDH1, CTLA4, EZR, FLCN, MLH1, MYCN, NR4A3, PIK3CA, PSMB5, RPS6KB1, SOX2, TSC1

Column: sj-xlsx-6-ccx-10.1177_10732748221081360.xlsx-Panel_2-All_exons
Genes (39): APC, AR, ATM, BRAF, BRCA1, BRCA2, CCND1, CCND2, CCNE1, CD274, CDK4, CDK6, CDKN1B, CDKN2A, EGFR, ERBB2, ERRFI1, FAT1, FGF19, FGFR1, FGFR2, KRAS, LRP1B, MET, MSH2, MSH6, MYC, MYCN, NF1, NOTCH1, NOTCH2, NOTCH3, PIK3CA, PTEN, RB1, RIT1, SOX2, TP53, VEGFA

Column: sj-xlsx-6-ccx-10.1177_10732748221081360.xlsx-Panel_2-Partial_exons
Genes (109): ACVR2A, AKT1, AKT2, ALK, ARAF, ARID1A, ARID2, ATR, AXIN1, BARD1, BCL2L11, BIRC5, BRIP1, CBL, CDH1, CDK12, CHEK1, CHEK2, CREBBP, CRKL, CTNNB1, CYP2C19, CYP2D6, DDR2, DPYD, EMSY, EP300, EPHB1, ERBB3, ERBB4, ESR1, EZH2, FAM135B, FBXW7, FGFR3, FLT1, FLT3, FLT4, GATA3, GLI3, GNA11, GNAQ, GNAS, HNF1A, HRAS, IDH1, IDH2, IRS2, JAK2, JAK3, KDR, KEAP1, KIT, KMT2A, MAP2K1, MAP2K2, MAP2K4, MAP3K1, MCL1, MLH1, MRE11, MTOR, MYCL, NFE2L2, NKX2-1, NRAS, NRG1, NRG3, NTRK1, NTRK2, NTRK3, PALB2, PDGFRA, PDGFRB, PIK3R1, PREX2, PTCH1, PTK2, PTPN11, RAD50, RAF1, RBM10, RET, RICTOR, RNF43, ROS1, RUNX1T1, SETD2, SLIT2, SMAD2, SMAD3, SMAD4, SMARCA2, SMARCA4, SMO, SPEN, SPTA1, SRC, STK11, TBX3, TCF7L2, TERT, TGFBR2, TPMT, TSC1, TSC2, VHL, ZNF217, ZNF703

Column: sj-xlsx-6-ccx-10.1177_10732748221081360.xlsx-Panel_2-Partial_intron
Genes (16): ALK, BRAF, EGFR, ERBB2, FGFR1, FGFR2, FGFR3, MET, NRG1, NTRK1, NTRK2, NTRK3, PDGFRA, RAF1, RET, ROS1
